Source: Rummagene, which extracts columns of genes from supplementary tables. Genes are given as human symbols even where the study used another organism, and not in the table's order.

Genes (11): BRAF, EGFR, FBXW7, KRAS, MET, NRAS, PIK3CA, PTEN, SMAD4, STK11, TP53
Column: Table_2.xlsx-Table_S2-Table_S2_Parwise_association_between_molecular_changes
Caption: Click here for additional data file

Genes (8): BRAF, EGFR, FBXW7, NRAS, PIK3CA, PTEN, SMAD4, TP53
Column: fonc-10-00560.nxml--Genea
Caption: patients positive or negative for specific actionable mutations frequently carried additional relevant genetic alterations (**Table 2**)  Frequency of co-mutation in genes carrying actionable mutationsKRASNRASBRAFPIK3CAEGFRMETPTENAKT1ERBB2ALKMAP2K1

Genes (11): AKT1, ALK, BRAF, EGFR, ERBB2, KRAS, MAP2K1, MET, NRAS, PIK3CA, PTEN
Column: fonc-10-00560.nxml--Unnamed_0

Paper: PMC7221020
